Source: Rummagene, which extracts columns of genes from supplementary tables. Genes are given as human symbols even where the study used another organism, and not in the table's order.

Genes (31): ARAF AXIN1 BRAF CCND1 CDK12 CHEK1 CTNNB1 E2F1 ERBB4 ESR2 FBXW7 FGFR3 GID4 GRP IKZF1 JUN LCK MDM2 MSH2 NF2 NTRK1 PDGFRA POLD1 PTCH1 RARA SDHC SMAD3 SPOP TGFBR2 TSHR XRCC3
Column: CAM4-12-18786-s001.docx-0-ABL1
Caption: an in silico approach for analyzing 317 genes implicated in oncogenesis were proposed (Table **S1**)  Supplementary TABLE 1. List of genes analyzed by tumor and germline ES.Supplementary Table 2. Variants identified and indication for genetic analysis  Click here for additional data file

Genes (31): ARFRP1 AXIN2 BRCA1 CCND2 CDK4 CHEK2 CUL1 EGFR ERCC1 EZH2 FGF10 FGFR4 GLI1 GSK3A IL7R KAT6A LRP1B MDM4 MSH6 NFE2L2 NTRK2 PDGFRB POLE PTCH2 RB1 SDHD SMAD4 SRC THRA TYMS XRCC4
Column: CAM4-12-18786-s001.docx-0-ABL2

Genes (31): ARID1A AXL BRCA2 CCND3 CDK5RAP1 CIC CUL2 EP300 ERCC2 FGF14 FLCN GLI2 GSK3B INHBA KDM5A MAP2K1 MED12 MTOR NFKBIA NTRK3 PDK1 PPP2R1A PTEN RET SETD2 SMAD5 STAG2 TENT5C THRB UIMC1 XRCC5
Column: CAM4-12-18786-s001.docx-0-AKT1

Genes (30): ARID2 BAP1 BRIP1 CCNE1 CDK6 CUL3 EPCAM ERCC3 FANCA FGF19 FLT1 GLI3 HGF INPP4A KDM5C MAP2K2 MEF2B MUTYH NKX2-1 NUP93 PGR PRDM1 PTPN11 RICTOR SF3B1 SMARCA4 STAT3 TNFAIP3 VHL XRCC6
Column: CAM4-12-18786-s001.docx-0-AKT2

Genes (31): ASXL1 BARD1 BTK CCN6 CD79A CDK8 CREBBP DAXX EPHA2 ERCC4 FANCC FGF23 FLT3 GNA11 HRAS INPP4B KDM6A MAP2K3 MEN1 MYC NLRP3 PAK3 PIK3CA PRKACA RAD50 RNF43 SHH SMARCB1 STAT4 TNFRSF14 YES1
Column: CAM4-12-18786-s001.docx-0-AKT3

Genes (30): ATM BCL2 BUB1B CD79B CDKN1B CRKL DDR2 EPHA3 ERCC5 FANCD2 FGF3 FLT4 GNA13 HSP90AA1 IRF4 KDR MAP2K4 MET MYCL NOTCH1 PALB2 PIK3CG PRKACB RAD51B ROS1 SKP2 SMO STK11 TOP1 ZNF217
Column: CAM4-12-18786-s001.docx-0-ALK

Genes (31): ATR BCL6 CDC25A CDKN2A CRLF2 DICER1 EMSY EPHA5 ERCC6 FANCE FGF4 FOXL2 GNAQ IDH1 IRS2 KEAP1 MAP3K1 MITF MYCN NOTCH2 PARP1 PIK3R1 PRKAR1A RAD51C RPTOR SLC28A1 SOCS1 SUFU TP53 WT1 ZNF70
Column: CAM4-12-18786-s001.docx-0-AMER1

Genes (30): ATRX BCOR CARD11 CDC34 CDKN2C CSF1R DNMT3A EPHB1 ERCC8 FANCF FGF6 GATA1 GNAS IDH2 JAK1 KIT MAPK1 MLH1 MYD88 NPM1 PARP2 PIK3R2 PRKDC RAD51D RUNX1 SLC29A1 SOX10 SUZ12 TP53BP1 XPO1
Column: CAM4-12-18786-s001.docx-0-ANAPC2

Genes (30): AURKA BCORL1 CBFB CDC73 CDKN3 CTCF DOT1L ERBB2 ERG FANCG FGFR1 GATA2 GREM1 IGF1R JAK2 KLHL6 MAPK3 MLH3 NBN NRAS PAX5 PMS1 PRSS1 RAD54L SDHAF2 SMAD1 SPARC TERT TSC1 XRCC1
Column: CAM4-12-18786-s001.docx-0-APC

Genes (30): AURKB BLM CBL CDH1 CEBPA CTNNA1 DPYD ERBB3 ESR1 FANCL FGFR2 GATA3 GRIN2A IKBKE JAK3 KRAS MCL1 MPL NF1 NTHL1 PBRM1 PMS2 PRUNE2 RAF1 SDHB SMAD2 SPEN TET2 TSC2 XRCC2
Column: CAM4-12-18786-s001.docx-0-AR

Genes (24): APC ATM BARD1 BRCA1 BRCA2 CDKN1B CDKN2A CHEK2 FLCN MITF MLH1 MSH2 MSH6 MUTYH NBN NF1 NTHL1 PALB2 POLD1 RAD50 RAD51C SDHB SDHD TP53
Column: CAM4-12-18786-s001.docx-1-Genes

Paper: PMC10557826
